Gene lists read by software from the paper's tables and supplementary files (Rummagene). Names were converted to human gene symbols, whatever the organism studied; row order is not kept.

Genes (33): APOL2, B2M, CALM1, CALML3, CSTA, FADS2, GIT2, GRN, H1-2, H1-5, H2AZ2, HERC6, HLA-B, IFI44, IFIH1, IFIT1, IFIT3, ISG15, IVL, KRT19, KRT6B, LGALS3BP, LIPA, LMNB1, MCM2, MCM3, MCM5, MCM6, MCM7, MMP9, MX1, NCCRP1, RIGI
Column: fonc-13-1180642.pdf-8-Unnamed_1

Genes (12): OAS1, OAS2, OASL, PHGDH, PLAU, S100A9, SAMD9, SERPINB1, SERPINB2, SLC7A5, STAT1, SUN2
Column: fonc-13-1180642.pdf-9-Unnamed_1

Genes (210): A2ML1, ABAT, ADAMTS1, ALDH1L2, ALDH5A1, ALOX15B, ANPEP, ANXA1, APOE, APOL2, APP, ARFRP1, ARG2, ARHGEF2, ARL8B, ASNS, ATRN, AURKB, B2M, BGN, C1QA, CALM3, CALML3, CALML5, CCNA2, CD82, CDH13, CES2, CKAP2, CLDN1, CLIC3, CNN1, CPA4, CRCT1, CRYM, CSTA, CTH, CTNNAL1, CTSB, CWC27, CYGB, CYP27B1, DCP1A, DHRS1, DNAJB14, DNAJC9, DSC2, EIF4B, ENO2, EPPK1, ERG28, F3, F8A1, FADS2, FKBP5, FOSL1, GABARAPL2, GC, GIT2, GLMP, GPD1L, GPT2, GRN, GSDMA, GSTT1, H1-1, H1-10, H1-2, H1-5, H2AC20, H2AZ2, HBA1, HBE1, HERC6, HERPUD1, HFE, HIGD2A, HIP1, HLA-B, HMGB2, HMOX1, HRNR, HSPA6, HTATSF1, ICAM1, IFI44, IFIH1, IFIT1, IFIT3, IFITM3, IL1B, ISG15, ISY1, IVL, KIF4A, KLK10, KPNA2, KPRP, KRT13, KRT16, KRT19, KRT33B, KRT6B, LARP7, LDAH, LGALS3BP, LGALS7, LIPA, LMNB1, LRRFIP2, LTF, LY6D, LYPD3, MCM2, MCM3, MCM5, MCM6, MCM7, MED17, MFGE8, MMP9, MOCS2, MRPL10, MRPL53, MX1, MYH11, NCAPD3, NCCRP1, NDC80, OAS1, OAS2, OASL, OTUD4, PBXIP1, PCK2, PDCD5, PDLIM2, PEX26, PFDN5, PHGDH, PLAU, PLD3, PLEKHF1, PLEKHM1, PLOD2, PLTP, PLXNB1, POGZ, PPP1R14B, PPP2R5B, PRIM1, PSAT1, PSPH, PTGS2, PTS, PYCR1, QPRT, RHOD, RIGI, RPL35, RRAD, S100A4, S100A8, S100A9, SAMD9, SBSN, SELENOF, SERPINB1, SERPINB13, SERPINB2, SERPINB3, SERPINB7, SERPINC1, SFT2D2, SLC1A5, SLC2A1, SLC4A2, SLC7A11, SLC7A5, SLPI, SMNDC1, SPAG7, SPARC, SPC25, STAT1, STMN1, SULT2B1, SUN2, TACC1, TACSTD2, TAF15, TBCA, TFIP11, TGFBI, TGM2, TGS1, TIGAR, TIMM21, TMEM40, TMPO, TNFAIP3, TUBB2A, TXNIP, TYMP, UBAP2, UBE2C, UBE2F, UBL5, UCHL1, UPK1B
Column: Table_1.xlsx-List_3-gene_symbol
Caption: proteins were quantified (FDR <1% and identified with at least two unique peptides) ( **Supplementary Material, List 1**)  Click here for additional data file

Genes (161): ACACA, ACSS2, ACTBL2, AK1, ALDH3A1, APOD, APOL1, APOL2, ARSA, ATP5IF1, ATP6V1G1, B2M, BBOX1, BCAM, C1QBP, C3, CA12, CA2, CALML3, CAST, CD99, CDK1, CEACAM5, COXFA4L3, CST3, CSTA, CSTB, CTSC, DDX60, DTX3L, ECM1, EIF2AK2, EPSTI1, FADS2, FAR1, FEN1, FLG2, GAMT, GBP4, GCLM, GIT2, GM2A, GRN, GSN, GTF2I, H1-2, H1-5, H2AZ2, HELZ2, HERC5, HERC6, HLA-A, HLA-B, HLA-C, HMGA1, HMGA2, HMGCS1, IFI35, IFI44, IFIH1, IFIT1, IFIT2, IFIT3, IFIT5, IGF1R, IL1RN, INPP4B, ISG15, IVL, KRT15, KRT18, KRT19, KRT6A, KRT6B, LAMA3, LAP3, LCN2, LDLR, LGALS3BP, LIPA, LMNB1, MCFD2, MCM2, MCM3, MCM4, MCM5, MCM6, MCM7, MECP2, MLKL, MMP9, MRPL32, MSH2, MSH6, MX1, MYL9, NCAPD2, NCAPG, NCCRP1, NGFR, NMI, NT5E, NUMA1, OAS1, OAS2, OAS3, OASL, PARP12, PARP14, PARP9, PHGDH, PIH1D1, PLAU, PLSCR1, PNPT1, POLD1, POLD2, PRSS8, PTGFRN, RABL3, RAC2, RALGAPB, RIGI, RPTOR, RSAD2, S100A6, S100A9, S100P, SAMD9, SAMD9L, SAMHD1, SCD, SCEL, SERPINB1, SERPINB2, SH3KBP1, SLC7A1, SLC7A5, SMC2, SMC4, SP100, SPRR1A, STAT1, STAT2, SUN2, TAGLN, TAP1, TAP2, TAPBP, THBS1, THEMIS2, TLR2, TMPRSS11E, TRIM21, TRIP13, TSC2, TXNDC17, UBE2L6, UQCRH, WARS1, ZNFX1
Column: Table_1.xlsx-List_4-Gene_Symbol
Caption: proteins were quantified (FDR <1% and identified with at least two unique peptides) ( **Supplementary Material, List 1**)  Click here for additional data file

Paper: PMC10298177
